Paper: PMC6437045 (part 4 of 4)
Source: Rummagene, which extracts columns of genes from supplementary tables. Genes are given as human symbols even where the study used another organism, and not in the table's order.

Column: Table_6.XLSX-Functional_categories-GeneName
Caption: that infection was accompanied by a strong transcriptional up-regulation of cellular genes (Supplementary Dataset **S6**)  Click here for additional data file
Genes (1288): SMAP2 AMD1 TIMM17B IFITM1 OPTN ALOX5AP FBXO7 LYPLA1 PNISR RTCB DNAJC9 FBXW5 ATP6V1A PSMD1 SON RAB9A NOPCHAP1 SAT2 NAA50 ANAPC16 GOLGA7 HMSD TXNIP ATP5MC3 ARPC5L GUK1 SNRPD3 STUB1 EDF1 OASL USP18 C1QBP HSPB1 IFIH1 BOLA3 TMEM147 EXOSC8 ERICH1 BST2 GABARAPL2 MAP1LC3B HLA-DMA CDK1 SELENOS TXN2 BCL7C U2AF1 CIRSR JAML ZFAND2A IFI16 AOC1 RAB8B RNASEH2C IDH3B CKB MAGOH RBMX NONO SNRNP25 DRC9 TRADD PLP2 VOPP1 EIF4A3 TCF25 SELENOH MGST3 RPS27L UBL5 BUB3 MAP3K13 TBCB PGK1 MPP1 DCXR YIF1A SELPLG LGALS9 HSP90B1 CSF2RA RAC2 TPGS2 SQLE SPAG7 PECR POLR2A NCF2 CWC15 ENO1 CNPY2 FLNA DDX21 ATP6V1B2 BAG1 NDUFA10 RANBP2 IER3 HNRNPU CYBA SELENOW MX2 MRPL55 SHISA5 PLAAT3 GTPBP4 ATRX ANKRD54 BRI3 POP7 CKS2 ATAD2 SDHB PSMB1 FBXL15 RGS2 PPP1R14B LGALS3 PPP1CB GCA NAA10 ACTN4 TFEC NUDT5 GZMB SMIM29 POLD2 HSPA1B PTMS SAR1A FBL EIF5A MTDH CHAF1A HLA-DRB1 CENPF DPP7 AKIRIN1 CXCL8 STMP1 CCNDBP1 SP110 TMED3 SKP1 TUBB2B MESD SYPL1 CDC20 NFKBID SNRNP70 MYDGF SDF2L1 FAM162A RAB1A MGST1 HTATIP2 EAF2 WAS CCNA2 LRRC59 FMNL1 TNFAIP3 MRPL37 DUT SLC25A39 RABL6 PGP SPP1 HSPA1A AK8 LSM5 TCEAL8 PTPN6 UQCRB LGALS1 DTYMK DKC1 CASP1 RALBP1 SLIRP PSMB3 DDOST TUBB4B CSF2RB PDCD6 NDUFS4 TCEAL9 USP1 MTCH1 DEK CCT7 IFI35 HPGDS S100B PSMA3 PNN RAB13 NDUFS8 SELENOF CD84 C1QB PTPRC TRIM44 IFI44 SYNCRIP TCHH N4BP2L1 SSBP1 RPL22L1 BCL2L12 CHMP4A PRPF6 PHF5A TFG RNASEH2B TMEM176A POLR2F NOP56 RSF1 TPM4 CRYAB MKKS SLC15A3 HMGN1 STK4 ATG101 NUB1 RFTN1 CSNK2B PLD3 PSMC2 PIM1 IFIT3 BTG3 ITGB7 SPINT2 OSBPL8 CNOT4 EPSTI1 RO60 EIF1AX DPYSL2 C5orf15 TEX30 RBM17 NDUFS6 TGIF1 TNFAIP6 CYTH1 MKI67 CLDND1 UBXN1 CARHSP1 TMED10 ZFP36L2 ANAPC5 RAB2A SRSF2 ARLN HNRNPF CXCL11 LMNB1 PTMA HNRNPD SRI LSM7 EIF4G1 TOP2A EXOSC1 FAM177A1 PDLIM1 CAVIN3 TNFRSF9 ALDOA MRPL23 STMN1 IL22RA2 MAPKAPK3 GLRX TMEM126A TANK TPI1 CD83 CCNB1 SMIM14 HNRNPH1 USP12 ADAM19 CCL19 CCNC LMNA SOCS2 WIPI2 TMEM256 NHP2 TECR CTSC SERF2 SYNGR2 GGCT LAMP3 EID1 SNRPA1 ADK SF3A3 CCT3 SPG21 VIM MAFF HSPA9 RNF5 OAS2 HNRNPA2B1 SEC61B HMOX1 SAP30BP PPIF IL15 TYMS CLSPN CLIC2 NRBP1 RPL26L1 RUNX3 G0S2 SSR1 ATP5F1A RELB IRF2BP2 HNRNPM TYMP CCNI METTL9 PRMT1 NME3 LAPTM4A TTC19 RPS6KB2 ZBTB38 SRM ANTXR2 IMP4 CD151 MTCH2 IKZF1 BID STXBP2 SMC4 COL6A2 GIPC1 AIF1 TUBB FSCN1 PRXL2A EMC4 OTUB1 HMGB3 TBC1D4 CNRIP1 USP16 GLTP CFLAR PSMB8 VSIR IRF7 EIF3K GPAA1 FDPS TUBA1C BEX3 ARF5 ATP5F1B MLEC DHRS7 RNPS1 ACTG1 PSAP REEP5 ANKRD28 RPAIN KPNB1 TMEM205 CTSD TFDP1 POLR2H ERP29 ABCA5 TSTD1 DLD EAPP MRPL21 SS18L2 TSLIG1 YWHAE ANP32E IRF8 HLX BBC3 MRPL33 ANP32B CST7 WDR83OS IFI27L2 PPA1 SRSF10 H4C3 TYROBP VDAC3 HSP90AB1 CD1A SCOC SMIM12 SET RPSA TRAPPC6A MRPS34 PTP4A3 TK1 SLC38A1 NDN SMCO4 PDE4DIP HES4 SMS DDX1 GPR160 SLCO5A1 DCTN2 TMEM248 SNRNP40 LSM2 SNRPD1 CLEC11A FGL2 CLEC7A ISG15 NPM1 UROD MPG NAA20 DNAJB11 MGST2 WDR18 EI24 SRSF3 CSTA SAMD9L SLC25A37 NFKB2 GNL3 DNPH1 XPO1 IL13RA1 BIRC5 FLOT1 GTPBP1 NDFIP1 MALT1 RSAD2 COL6A1 ANXA1 SRGN LGALS2 MFSD1 LEPROT KRT10 TNFSF10 GHITM RNF130 PLEK ATF5 SAMHD1 CCR7 ATF3 CD48 TKT KIF22 TOMM22 DAZAP2 LAT RPL37A PARP1 MRPL16 TMPO TSPAN33 CD274 FIS1 CARD16 DDX46 AKIP1 PHF11 MAGOHB LAMTOR5 ALKBH7 PAK1 MBNL1 HDGF DNAJB6 PRDX5 CAMLG REL IDI1 LDHA HLA-DOB NICOL1 NPW RPA3 PSMC5 PTGIR AK2 CIRBP CHURC1 TOMM40 UQCRC1 SAMD9 BBLN CD80 UBE2C NEMF TSC22D1 FXYD5 SNU13 CYB5A LIMCH1 TPSAB1 MTIF3 CALHM6 GLS POLR3GL WIPF1 CASP3 YPEL5 MCL1 MNDA TRAPPC1 MAP3K8 SERBP1 NT5C3A GAPDH MRPS18B CD40 SPCS3 LAMP1 CKS1B RAP1A JUN LAP3 MIF SERPINB1 CAPZA2 ABI3 NSFL1C CNN2 MZT2A CYRIB MPO STOML2 SERPINB9 RAN NDUFB11 EIF4A1 EIF2AK2 CEP15 LYST BATF3 GRSF1 HNRNPDL MMD PYCARD BLOC1S1 UBE2T OAZ2 CCL17 TNFAIP2 PHPT1 ACP5 MPHOSPH8 RGS10 CTSL SERPINF1 APP VAMP8 PSMD11 COX19 SEPTIN9 TREML1 BCL2L1 HNRNPA3 MRPL1 FEN1 HPGD SRP72 EIF2S3 ASGR2 DYNC1I2 MANF COPZ1 MPST COA1 CFD DYNLL1 PVR DYNLRB1 CNIH4 C1orf162 AZU1 SFPQ PHB2 TMEM14C PSTPIP2 APOE SLC25A19 LEPROTL1 RAB5IF ARPC1B PSMB2 CD207 RUFY3 PTRHD1 KLF6 DDA1 RPS28 HMGCS1 NUDC TRABD THOC7 CHMP2A CCT6A CENPM SH3PXD2A IRF4 PTTG1 GPR157 PHB1 APOC1 BCL2A1 CXCL2 ARHGAP22 HSP90AA1 COMMD2 IAH1 ADIRF BSG OLA1 CCL22 DSTN RPL29 NUDT14 SLC39A3 VAMP2 MACROH2A1 RBBP7 BRIX1 TCEAL3 PNKD ORAI1 IRF3 NDUFV1 RAB29 SLC75A1 COXFA4 CISD1 ISG20 ATP5F1E GDI2 NASP MRPL32 OAS3 LTB RDX SMC3 GLUL NEK6 BET1 SEPHS2 CTDNEP1 CFDP1 TAF7 ETV3 CRIP1 PLAC8 UBE2S MRPS15 CCL8 DDX39A IL4I1 EIF4EBP1 ARF6 UQCC2 NME1 IFIT2 C1QA IL1B ST3GAL5 NET1 HSPA5 FABP5 SEMA7A NDUFC1 LIMD2 POGLUT1 RPN2 LGALS3BP KPNA2 EZR NUDT1 MRPL18 ID2 IFI44L TVP23A IFI27 IL2RA RASSF4 SRSF9 CAPZB IL7R ANXA6 VPS28 MED10 CCDC28B IFITM3 SMC1A HIGD1A TSPAN13 COPS3 PRELID1 MAT2A RANBP1 STAT1 FUS LPAR6 RNF7 NAAA RAB11A CXCL10 TMEM183A EREG EHD4 VPS35 ITPA LY6E KDELR2 BEX4 ATP5MC1 TSG101 RNF181 RNF13 LAD1 SH3KBP1 CMPK1 ARAP2 SRSF7 CMPK2 SEC11C TOMM7 MRPL11 PA2G4 VAMP5 NDUFA5 NR4A3 GCSAML NAV1 GMPR RAB11B MARCKS ZNHIT1 DBI CCND3 AURKB YBX1 SLC15A4 ARL4C SEC62 PRSS57 MVD CXCL16 SQSTM1 ANXA5 STK17B CALR ARHGDIB EIF4A2 NUSAP1 C12orf57 SNRPB DUSP6 RAMP1 DPH3 CBX3 PCLAF SAT1 PCBD1 PARP14 IMPDH2 ANP32A EIF2S1 PDLIM7 ISOC2 LILRB4 CD59 RAMAC HPRT1 LSM6 TAX1BP1 RB1 AHSA1 S100A8 ETFB TRAF1 ORMDL2 ISCA1 RRM2 NIT2 COX14 CACYBP APEX1 PDLIM4 DDX18 PPP1R12A YTHDC1 SDCBP XRCC6 IGFBP7 GINS2 CCL4 MRPL4 RAD21 DUSP1 PTGES3 TCEAL4 CHCHD2 RGS19 UQCRH AP1S1 BIRC2 GLIPR1 ECH1 SOCS1 PLK1 MORF4L2 MRPS33 CXCL3 SNRPA CD37 NDUFA2 CAST ELOB UQCR11 RPS26 MRPS23 SCAMP2 NENF SLC25A5 MRPL12 SERPINB6 ILK SYF2 H2AZ1 EEF1B2 TMC6 CCT8 HNRNPAB PSMG1 PPIB GBP1 VTI1B LRRFIP2 SOD1 RNF213 PHLDA2 LDHB ATP6V1D CCL13 ZBTB10 CD1E NDUFA1 CCT2 CD1C TGFBI STX4 TRA2A MT-ATP6 TRAFD1 HOPX SNRPF DYNC1LI1 TXNDC12 MGLL TOX4 PHLDA1 SYNGR1 FAM110A ZC3H13 TPM1 ID3 MRPL3 NRP2 ATP5F1D EBNA1BP2 ACOT13 GLRX5 SAMSN1 DUSP4 RASSF2 CD86 C19orf25 CDK2AP2 CD58 HMGN2 TMEM176B COPS9 SPN LCP1 PFDN2 TNFSF13B GNA15 LSM4 SPI1 CHPT1 MRPL22 PTBP1 SLC27A3 PSMD3 LXN PLEKHO1 HAGH HSD17B11 NAIP COMMD6 UBXN4 ITGB2 CLTB EMG1 CD63 LST1 PABPN1 PLSCR1 TIMM13 CCL7 FKBP4 PDIA6 PSMC3 RABAC1 ADA MRPL57 PSMC6 SMIM26 HNRNPK NDUFAF8 PAFAH1B3 CHLSN ARL2BP EBI3 TNFRSF11A CMAS PPIH HSPE1 PSMD14 TIFAB S100A12 SOX4 HNRNPC ATP5PB KYNU SIVA1 GADD45G SMC2 CKLF MIEN1 CD82 CDKN1A MED4 PSMD13 TRIAP1 ALDH2 C12orf75 APOBEC3G ARID5A PPP1CC DCTPP1 STING1 SRSF11 HLA-DQB1 OST4 GADD45B SNN RARRES2 NKG7 MOB1A PBDC1 FPR3 MYL6B ZFP36L1 BAD CCL2 SLX9 PAIP2 TPRKB EMC10 NQO1 EIF1 RNASET2 WBP2 AAMDC BTG1 SLC35B1 RALA CLEC10A OTULINL NME4 FUCA1 TENT5A CANX CSDE1 LAPTM5 DNAJC19 IDH2 CORO1A GMNN TESC ARL5A EML4 PNRC1 RNF126 CCT4 CD70 FAM50A PET100 EXOSC9 HLA-DQA1 PKIB RRAD DHX58 MORF4L1 MRPL47 CYP1B1 GPATCH4 MZT2B IFITM2 MRPS12 ZFAND6 ITM2C VMA21 LYZ ASH1L MPEG1 CCNG2 NCCRP1 SESN3 UBE2L6 RBBP4 PDRG1 EVL HSD17B10 MCM3 CLEC4A GGNBP2 SLC25A4 TRA2B ARHGAP10 GPR183 S100A4 WBP4 ANXA2R COA4 FDFT1 EBP ZMAT3 BIRC3 HERPUD1 CD14 MVP HADHA EEF1E1 SPATS2L POLR2C NCF4 ECHS1 H2AC6 COMMD9 XAF1 TRAPPC2L AUP1 CCL20 MAD2L1 S100A9 APH1A STIP1 HNRNPA1 SLAMF7 CCR1 MSC CLEC2B EMP3 C1QC TUBA1B JTB GADD45A LYAR MDH2 NUCLEOLIN DDIT4 NAA25 CHD4 RFXANK CDK4 NDUFS3 APMAP GNG5 CELF2 TNIP2 IFIT1 TUBB2A WNK1 SHKBP1 IGSF6 TMEM14A CYCS COMMD3 DECR1 ADTRP H2AZ2 SNRPE PPP1R11 HMGA1 FBXO2 ERGIC1 PPM1G TM2D3 FCGRT PSMA1 SLBP ERLEC1 NR3C1 NFKBIA MARCKSL1 MX1 NDUFS7 GM2A TCIRG1 ZWINT AKR1B1 CLEC5A AP3D1 GPR137B GMFG SPTSSA SCARB2 LPXN SNRPG FAAP20 ADSL GSN TUFM IL1RN SLC7A11 NUCB2 BAZ1B CTSH BNIP3L CYTIP MTHFD2 ERH P2RY6 TFPT HBA1 CBR3 MTHFS FKBP8 PSMB7 CBX1 HNRNPH3 AHCY PARP9 JOSD2 MRPS16 IFRD1 NDUFC2 POLDIP2 ELOC TUBA1A LAGE3 MRPS25 PSMB9 CD53 ADISSP TSPO GTF3A SERPING1 SSB RPS21 ANXA3 GSPT1 ACP1 ILF2 NPM3 TIMM10 CCL5 QPCT RAB11FIP1 RGS1 PPM1K NDUFAB1 PDCD10 CSTB KIF2A CXCL1 NANS IGSF8 HMGB1 POLR3K POP5 CENPW MEAF6 CCL1 ZMAT2 UBE2B NMRK1 IFI6 SMAP1 IRF2 PAFAH1B1 PSMD2 PRDX3 MS4A6A CD1B IL32 PPCS CCT5 RPS2 DNMT1 HMGB2 SNRNP27 SUPT16H GTF2H5 RPS5 UBE2K BRK1 TXN COX5A PHF19 BAX RSBN1L JUNB EVI2B PCNA APLP2 COX17 OAS1 COMMD1 SIAH2 HLA-DMB STK17A HSPD1 TXNL4A RRP7A RNF24 TPRA1 TUBB6 PERP RAB18 DOK2 SULF2 CD9 AKR7A2 COX8A PDE4B HERC5 COMMD4 H2BC12 DNAJB9 MCM7 SSRP1 TCP1 PCMT1 IDO1 ILF3 TRIP10 HARS1 PAICS MRPL20 G3BP1 LY75 MYO1G RETN NABP1 CYSTM1 PSMA5

Column: Table_6.XLSX-Mitochondria-EnsemblID
Caption: that infection was accompanied by a strong transcriptional up-regulation of cellular genes (Supplementary Dataset **S6**)  Click here for additional data file
Genes (105): STOML2 FIS1 MRPS16 MRPS15 NDUFB11 MRPL1 SLC25A5 NDUFV1 MRPL33 MRPS25 NDUFA2 COX8A IDH2 ETFB MRPL22 TIMM10 ATP5MC3 NDUFAB1 UQCRH NDUFC2 HSD17B10 CISD1 TMEM14C NME4 UQCR11 SLC25A4 UQCRC1 MTHFD2 DNAJC19 MRPS33 PET100 PPM1K MRPL37 COX14 COX5A NDUFS4 SLC25A19 BOLA3 MRPL4 MRPL21 MRPL18 MRPS23 ISCA1 MDH2 TOMM7 SLC25A37 MRPL23 COA4 GLRX5 MRPS18B ATP5MC1 MRPL12 ECHS1 MRPL16 MRPL47 MRPL11 TIMM13 MRPL20 UQCRB ATP5F1E COA1 COXFA4 MRPL32 UQCC2 TIMM17B COX19 COX17 NDUFA5 CYCS ATP5F1B HIGD1A TOMM40 CMPK2 MRPL57 TSPO NDUFC1 GLS SSBP1 NDUFS3 SLC25A39 STMP1 TOMM22 MRPS34 MRPL3 NDUFS8 ATP5F1D FBXO7 ATP5PB TMEM126A TUFM SDHB ATP5F1A ALDH2 MRPS12 NDUFS6 TTC19 VDAC3 NDUFA10 GHITM DECR1 HADHA MRPL55 NDUFA1 MTIF3 NDUFS7

Column: Table_6.XLSX-Mitochondria-GeneName
Caption: that infection was accompanied by a strong transcriptional up-regulation of cellular genes (Supplementary Dataset **S6**)  Click here for additional data file
Genes (106): NDUFS4 BOLA3 UQCC2 SLC25A39 SDHB TOMM7 UQCRB COX8A GHITM NDUFV1 MRPS16 SSBP1 ECHS1 COXFA4 COX14 MTHFD2 ETFB MRPL33 TIMM13 MRPL12 NDUFA10 MRPL1 MRPL21 CYCS PPM1K ATP5PB MRPL22 COX19 MRPS25 STOML2 NDUFS3 MRPL47 CISD1 ATP5MC3 TUFM FIS1 SLC25A37 COX5A HADHA MRPL37 ALDH2 MRPS23 ATP5MC1 COA1 MDH2 MRPS15 MRPL55 NDUFS6 MRPL4 NDUFA1 HSD17B10 ATP5F1D TTC19 MRPS34 TIMM10 IDH2 DNAJC19 MRPL18 MRPS18B ATP5F1A SLC25A5 COA4 PET100 MRPL57 DECR1 SLC25A19 MT-ATP6 ISCA1 MRPL23 UQCRH TSPO MTIF3 ATP5F1B UQCR11 VDAC3 ATP5F1E HIGD1A NDUFC1 NME4 TOMM22 TMEM14C CMPK2 NDUFB11 NDUFS8 GLRX5 TMEM126A MRPL3 FBXO7 TIMM17B TOMM40 MRPL32 STMP1 MRPS12 MRPS33 UQCRC1 NDUFC2 MRPL11 SLC25A4 NDUFA2 COX17 MRPL16 NDUFA5 NDUFAB1 NDUFS7 GLS MRPL20

Column: Table_6.XLSX-Proliferation-EnsemblID
Caption: that infection was accompanied by a strong transcriptional up-regulation of cellular genes (Supplementary Dataset **S6**)  Click here for additional data file
Genes (119): AKIP1 PTP4A3 SEPTIN9 GNL3 CKS1B SAMD9L BIRC5 RBBP4 NEK6 LYAR MZT2A ANAPC16 KPNA2 CDK2AP2 CCNDBP1 PTTG1 DOK2 ABI3 CCND3 FAM110A EAPP KIF22 ISOC2 PLK1 SMC4 SMC1A EVI2B PPP1CB RPAIN CCNG2 SMC3 PPP1R14B KIF2A HDGF TOP2A TMPO SNN BTG1 EID1 S100A4 UBE2S CENPX MKI67 CBX3 CENPF RAD21 RASSF4 PPP1CC HSPA9 CKS2 TOX4 LAMTOR5 ANAPC5 MAD2L1 XPO1 PPP1R11 GADD45G DCTN2 TSG101 UBE2T DUSP1 PCLAF RAN JTB YPEL5 RANBP1 CCNB1 SMC2 RANBP2 EMP3 SLBP TFDP1 NDN ZWINT GADD45B CDK4 AMD1 CDKN1A KPNB1 NCCRP1 LGALS1 GADD45A SAMD9 CDK1 CENPM S100B MZT2B DCTPP1 RAB11A NUDC TSPAN33 NUSAP1 CLSPN PIM1 CENPW TEX30 CCNA2 UBE2C RALA RABL6 USP16 EMC10 RB1 CHAF1A BUB3 EBNA1BP2 BCL2L1 DYNC1LI1 ARF6 ZMAT3 PA2G4 USP1 CDC20 AURKB RPA3 NIT2 MKKS BTG3 GLIPR1

Column: Table_6.XLSX-Proliferation-GeneName
Caption: that infection was accompanied by a strong transcriptional up-regulation of cellular genes (Supplementary Dataset **S6**)  Click here for additional data file
Genes (118): SMC4 NIT2 CKS1B SMC2 EMP3 SNN CENPM JTB MZT2B YPEL5 CCNG2 MKKS AMD1 UBE2T PTTG1 CKS2 BTG3 S100B LYAR SAMD9L DCTPP1 CCND3 KPNB1 DUSP1 AURKB KPNA2 GLIPR1 CCNB1 NUDC BUB3 GADD45A TSPAN33 RANBP2 EAPP S100A4 TOX4 CCNDBP1 PPP1CB CDK2AP2 TEX30 EMC10 LAMTOR5 NCCRP1 NUSAP1 KIF2A SMC1A DCTN2 LGALS1 UBE2C GADD45G RAB11A PLK1 RANBP1 EID1 RAN BIRC5 PTP4A3 PPP1R11 SLBP TOP2A ISOC2 ARF6 ZWINT USP1 CDKN1A CLSPN PIM1 RALA EBNA1BP2 RASSF4 CENPW XPO1 USP16 TMPO GADD45B PPP1CC MZT2A PPP1R14B CBX3 CCNA2 RAD21 MKI67 UBE2S RB1 TSG101 EVI2B NEK6 RBBP4 PA2G4 CDK1 RABL6 GNL3 HSPA9 FAM110A BCL2L1 RPAIN ABI3 DOK2 NDN CDK4 SMC3 CHAF1A ANAPC5 AKIP1 TFDP1 GGNBP2 SAMD9 CENPF ANAPC16 RPA3 PCLAF ZMAT3 DYNC1LI1 CDC20 BTG1 KIF22 MAD2L1 HDGF

Column: Table_6.XLSX-RNA_metabolism-EnsemblID
Caption: that infection was accompanied by a strong transcriptional up-regulation of cellular genes (Supplementary Dataset **S6**)  Click here for additional data file
Genes (194): RPL29 RTCB HNRNPAB NUCLEOLIN HARS1 TGIF1 RNASEH2C TCF25 HNRNPM EXOSC1 EIF4A1 RNASET2 TSLIG1 JUN LSM6 PTBP1 ID2 EXOSC8 RPL22L1 PNISR SYNCRIP TRIM44 RPS21 SRSF10 HNRNPF POLR2A RPL37A NHP2 YTHDC1 EIF3K ELOB PAIP2 RPS6KB2 POLR3GL IMP4 U2AF1 RPL26L1 HNRNPH1 ZBTB38 SRSF3 SRSF2 RPS28 SERBP1 SNRNP27 NR4A3 HNRNPU SYF2 POP7 EDF1 MED4 THOC7 GTPBP1 GSPT1 TRA2A EAF2 CIRSR PABPN1 CCNC YBX1 SNRPD3 MBNL1 CHCHD2 TCEAL3 SNRNP25 EMG1 WBP4 DDX46 MAGOH RUNX3 SRSF11 MSC EEF1B2 LSM4 WDR18 CELF2 SLIRP SSB FUS ZC3H13 GRSF1 CIRBP SPATS2L ETV3 DKC1 PRPF6 RNF24 LSM2 RBM17 KLF6 RPS5 EIF5A SNRPA1 HNRNPC EIF1 RBMX EIF4G1 ASH1L RO60 ILF2 SRSF7 EIF4A2 EIF2S3 HOPX TCEAL4 RPS26 PNRC1 MAFF HES4 TCEAL8 EIF4EBP1 NONO POLR2C CNOT4 SNU13 FAM50A SNRPF MAGOHB ILF3 NOP56 HNRNPDL TXNL4A HNRNPA3 RPS27L CARHSP1 TFEC SNRPE TCEAL9 TAF7 TPRKB ELOC BEX4 SNRPD1 G3BP1 POLR2F POLR2H PHB2 GTF3A TRA2B HNRNPA1 HNRNPA2B1 HNRNPH3 POP5 EIF1AX POLR3K PCBD1 RNPS1 SF3A3 MED10 SMIM26 RAMAC SPI1 LSM7 SON SOX4 SNRNP40 HLX EIF2S1 SARS1 NEMF HNRNPK JUNB IFRD1 PPIH PHF5A SNRPG RRP7A ATF3 PNN TSC22D1 DDX39A EXOSC9 SNRPA CWC15 FBL PPM1G SFPQ IKZF1 SNRNP70 HNRNPD LAGE3 SNRPB ZBTB10 DDX18 BRIX1 SRSF9 LSM5 CSDE1 RPS2 NR3C1 ID3 ZFP36L1 EIF4A3 GPATCH4 ARID5A

Column: Table_6.XLSX-RNA_metabolism-GeneName
Caption: that infection was accompanied by a strong transcriptional up-regulation of cellular genes (Supplementary Dataset **S6**)  Click here for additional data file
Genes (193): ELOB GTF3A EDF1 TRA2A SNRPA NONO JUN EIF4A2 EIF1 TPRKB PPIH ELOC PCBD1 GRSF1 RBMX TCEAL9 SRSF10 ATF3 HNRNPD RRP7A HNRNPU HNRNPH3 DKC1 NEMF HNRNPDL RNASET2 POP7 SNRPF RO60 HNRNPF TGIF1 EXOSC8 HNRNPA1 SMIM26 POLR3K PAIP2 HARS1 PHF5A TCF25 ZC3H13 SNRNP27 EAF2 DDX46 WBP4 MBNL1 BEX4 MAFF LSM4 SNU13 SFPQ TCEAL3 ID3 CELF2 JUNB ZBTB10 ETV3 TRIM44 SLIRP IMP4 EIF1AX ZFP36L1 RNF24 SRSF2 LSM7 HNRNPA2B1 RPS5 SRSF3 LSM2 WDR18 GTPBP1 FBL ASH1L TCEAL8 NR4A3 CIRBP PHB2 SRSF7 HNRNPA3 YTHDC1 YBX1 SNRPB RPS21 SRSF9 POLR2A RPL37A BRIX1 IFRD1 SPI1 GPATCH4 HNRNPK RPS2 HOPX EIF5A EIF4EBP1 FUS SRSF11 RPL26L1 POP5 TRA2B EEF1B2 EIF4G1 PPM1G POLR3GL EXOSC1 HES4 PNISR PRPF6 ID2 THOC7 CARHSP1 SNRPE SON RPS6KB2 HNRNPC SNRNP40 NOP56 RPS26 RNASEH2C RNPS1 RPS27L SNRPG MSC SNRNP70 GSPT1 DDX39A EXOSC9 POLR2C MAGOHB CIRSR POLR2H EIF2S3 CHCHD2 G3BP1 SNRPD1 SOX4 CWC15 HNRNPH1 CSDE1 SYF2 NR3C1 EIF3K TSC22D1 RTCB EIF4A3 RAMAC SNRPA1 SSB PNRC1 MED4 POLR2F PTBP1 SERBP1 HNRNPAB MAGOH FAM50A IKZF1 PABPN1 ILF3 NUCLEOLIN HLX RBM17 SNRPD3 EIF4A1 RPL29 U2AF1 SNRNP25 LSM6 KLF6 LSM5 TCEAL4 TFEC RPS28 SF3A3 HNRNPM SYNCRIP PNN SPATS2L TAF7 NHP2 MED10 TSLIG1 ILF2 CCNC DDX18 ARID5A EMG1 RUNX3 CNOT4 ZBTB38 EIF2S1 RPL22L1 TXNL4A LAGE3

Column: Table_6.XLSX-Protein_metabolism-EnsemblID
Caption: that infection was accompanied by a strong transcriptional up-regulation of cellular genes (Supplementary Dataset **S6**)  Click here for additional data file
Genes (102): CRYAB PHPT1 UBXN4 CCT3 CALR SKP1 SRP72 NAA25 CCT5 PPIB PSMB8 PSMA1 PSMA5 UBE2L6 TCP1 RNF7 HSP90B1 PRMT1 STUB1 CCT4 TPSAB1 CCT7 CTSC DNAJC9 PSMC2 OST4 RNF126 MLEC HERPUD1 LXN LAP3 PSMB2 PFDN2 NAA20 CCT2 SIAH2 HSP90AB1 PSMC6 SDF2L1 SSR1 PSMG1 UBL5 PSMD2 COPS3 CSTB PDRG1 SELENOF SPCS3 NDFIP1 OTUB1 CTSD USP12 HSPE1 GPAA1 PSMD1 ERLEC1 SEC62 PSMD14 HSPA5 HSP90AA1 UBE2B JOSD2 CTSL RNF213 CTSH HSPA1B FBXW5 DNAJB6 PSMC5 PSMC3 CANX STIP1 RPN2 PSMD11 NAA10 CCT6A PSMD13 AUP1 NUB1 DNAJB11 PSMB7 RNF181 PTRHD1 NAA50 PCMT1 SELENOS PSMD3 ERP29 SEC61B PSMB9 COPS9 SEC11C HSPA1A CCT8 DDOST PSMA3 PDIA6 N4BP2L1 FBXO2 FBXL15 PSMB1 CACYBP

Column: Table_6.XLSX-Protein_metabolism-GeneName
Caption: that infection was accompanied by a strong transcriptional up-regulation of cellular genes (Supplementary Dataset **S6**)  Click here for additional data file
Genes (103): CCT3 CACYBP NAA25 LAP3 CRYAB CCT8 CCT2 COPS9 PSMD14 DNAJB11 CSTB NAA50 SKP1 PSMD13 PSMB3 PSMC3 PSMA3 SELENOS SSR1 STIP1 AUP1 SEC11C JOSD2 MLEC COPS3 RNF7 PSMD11 CTSD PDRG1 PSMA1 PFDN2 PSMB9 HSP90AB1 PSMC6 PRMT1 HSPA1A RPN2 CTSL OST4 USP12 NUB1 OTUB1 SEC62 PPIB HSPA5 GPAA1 HSP90AA1 DDOST PSMB8 CANX PSMB1 PSMC2 PTRHD1 RNF213 CTSC CALR NDFIP1 UBL5 HSPE1 PSMD2 PHPT1 UBE2B PDIA6 HSPA1B PSMA5 NAA10 SEC61B CCT5 SIAH2 UBE2L6 SPCS3 CTSH FBXO2 STUB1 SELENOF FBXL15 DNAJB6 PSMD1 PSMG1 LXN PCMT1 CCT6A HSP90B1 UBXN4 RNF126 RNF181 SRP72 ERLEC1 DNAJC9 HERPUD1 CCT4 CCT7 ERP29 TCP1 PSMC5 NAA20 SDF2L1 PSMB7 N4BP2L1 TPSAB1 PSMD3 FBXW5 PSMB2
